Gene lists read by software from the paper's tables and supplementary files (Rummagene). Names were converted to human gene symbols, whatever the organism studied; row order is not kept.

Genes (6): ACKR2, DIO2, MAB21L3, SRM, UBA7, UCN2
Column: tunismedv101i5-521-526.nxml--Dimension

Paper: PMC11361298
